Paper: PMC9931762
Gene lists read by software from the paper's tables and supplementary files (Rummagene). Names were converted to human gene symbols, whatever the organism studied; row order is not kept.

Column: main.nxml--Gene
Caption: Genes associated with tooth agenesis and pathological variants reported in ClinVar are listed in **Table 1**  Analysis of few gene variants highly associated with tooth agenesisEDA1MSX1WNT10AWNT10BSOSTDC1
Genes (5): WNT10B MSX1 WNT10A EDA SOSTDC1
